Paper: PMC9110796
Gene lists read by software from the paper's tables and supplementary files (Rummagene). Names were converted to human gene symbols, whatever the organism studied; row order is not kept.

Column: fnagi-14-890958.nxml--Molecules
Caption: al., 2022. Their major roles in PIS or CIS in ALS are summarized in **Table 1**  The major role of cytokines and chemokines in ALSTNF-αIL-1βIL-6IL-8/CXCL8IL-10IL-13IL-17aIL-33G-CSFCXCL13CXCL12CX3CL1CCL2CCL5CCL18/MIP-4
Genes (8): CCL2, CCL5, CX3CL1, CXCL12, CXCL13, IL10, IL13, IL6
